Source: Rummagene, which extracts columns of genes from supplementary tables. Genes are given as human symbols even where the study used another organism, and not in the table's order.

Genes (63): ACO2, ACOT7, ACTN4, AFDN, ALDOA, BAG2, BAG3, CADM1, CAMK2D, CD2AP, CLTC, DCTN1, DDX39B, DEK, DNM1L, DPYSL2, DST, EEA1, FMR1, FUBP1, HSD17B10, IGF2BP1, KIF5B, KRT18, KRT73, LAMP2, MAT2A, MCM6, MRI1, NES, NOP16, NUDT2, NUMB, PCM1, PFKM, PFN1, PHGDH, PLEC, PPIA, PPP1CA, PRDX1, PRDX2, PRDX5, PRDX6, PRRC2C, RAB4A, RAD50, RCOR1, SAFB, SCN2A, SLC33A1, SOD1, SPARC, STK4, STRAP, TMSB4X, TUBB, UBQLN1, VTI1B, YWHAG, YWHAH, YWHAQ, ZC3HAV1
Column: 41531_2026_1480_MOESM3_ESM.xlsx-Table_S1-Unnamed_1

Paper: PMC13796826
